Source: Rummagene, which extracts columns of genes from supplementary tables. Genes are given as human symbols even where the study used another organism, and not in the table's order.

Genes (25): ALKBH3, ALKBH5, FMR1, HNRNPA2B1, HNRNPC, IGF2BP1, IGF2BP2, IGF2BP3, LRPPRC, METTL14, METTL16, METTL5, NKAP, PRRC2A, RBM15, RBM15B, RBMX, TARBP2, WTAP, YTHDC2, YTHDF1, YTHDF2, YTHDF3, ZC3H13, ZCCHC4
Column: fonc-14-1467850.nxml-Table_1-Type

Genes (15): ALKBH5, FTO, HNRNPA2B1, HNRNPC, IGF2BP2, IGF2BP3, IGFBP2, METTL14, METTL3, WTAP, YTHDC1, YTHDC2, YTHDF1, YTHDF2, YTHDF3
Column: fonc-14-1467850.nxml-Table_2-m6A_enzyme

Paper: PMC11649548
